Paper: PMC8243020 (part 4 of 6)
Source: Rummagene, which extracts columns of genes from supplementary tables. Genes are given as human symbols even where the study used another organism, and not in the table's order.

Column: mmc8.xlsx-Supplementary_Table_7-Unnamed_67
Genes (94): ACOT11 AK1 APOL1 BIRC5 BLM BRCC3 CAMSAP1 CBX1 CCNE2 CDC20 CDC45 CDCA5 CDK1 CENPE CENPU CEP57 CEP76 CHMP2A CHRAC1 CLCN2 CLSPN CNTROB CSNK2A1 CX3CR1 DCTN1 DDX1 DYNC1LI1 E2F5 EXOSC3 FBXO5 GEN1 HERC5 HSF1 ID2 KIF20B KIF2A KNL1 MEN1 NCAPH NEK2 NSD2 NUP160 NUP62 NUP85 NUS1 OPRK1 ORC1 PADI4 PLA2G4F PLA2G6 PRKCD PSMA7 PSMB1 PSMB7 PSMC4 PSMD1 PSMD11 PSMD2 PSMD5 PSMD7 PSMD8 PTK2B RACGAP1 RAD51 RANBP1 RAPGEF4 RASGRP1 RFC5 RGS12 RMI2 RNF8 RTN4RL2 SEC13 SFMBT1 SKA1 SLIT2 SMC1A SMC5 SPACA9 SRC STAG2 STAT1 TMEM14B TPGS2 TTL TUBA1C TUBAL3 TUBG1 TXNDC9 UCHL5 WDR5 XRCC2 YWHAH ZWINT

Column: mmc8.xlsx-Supplementary_Table_7-Unnamed_68
Genes (93): ABCG1 AKR1C2 APOL1 APTX BAZ1B BLM BUB1 CCNA1 CCNE1 CDC45 CDC6 CDC7 CDK9 CECR2 CEP128 CEP43 CKAP2 DEK DNAH14 DNAJC8 DSCC1 DYNC1LI1 ELMOD2 EME1 ERCC4 ERCC5 FBXO5 FOSB GBP4 GPSM2 GTF2H4 HIRA HNRNPU KIF2A KIFAP3 KNL1 LAMP1 LIN9 LMNB1 LY6G5C MAD1L1 MAST2 MCM2 MPV17L NCAPD3 NDC80 NMUR1 NUF2 NUP62 NUP85 ODF2 OGG1 PLA2G4A POLE3 POLQ PPP1CB PPP4R3B PRC1 PSMB1 PSMB2 PSMB9 PSMC2 PSMD1 PSMD2 PSMD3 PSMD5 PSMD7 PSMD8 PSRC1 PTPN6 RAE1 RBL1 REEP2 RFC2 RRS1 SCPEP1 SGO1 SLC16A10 SLCO4C1 SMC1A SMC4 SPICE1 STRBP SUMO3 THRA TTK TUBA1B TUBB3 TUBG2 TUBGCP3 WRNIP1 ZW10 ZWINT

Column: mmc8.xlsx-Supplementary_Table_7-Unnamed_69
Genes (92): ABCG1 AGAP2 AK2 ALDH8A1 APOBEC3C AURKB BBS4 BRCA1 CCNB1 CCNE2 CCT4 CDC25B CEBPG CENPH CEP43 CEP78 CEP89 CHD2 CHMP2A CHMP6 CMA1 DCTN1 DGKQ DSN1 ERCC4 ESPL1 FAM3D FANCB FIGN FOXH1 GBP5 GDPD2 GPC1 GTF2H1 HACL1 HAT1 HIRA HNRNPU HSF1 HSPA1A IL4R KATNAL1 KIF2A LAMP1 LIN52 MEN1 MTOR MX1 NAA50 NAT10 NCAPD3 NCAPG2 NCAPH2 NUF2 ORC1 PARP1 PFN2 POLA1 PRC1 PSMB2 PSMB5 PSMC1 PSMC3 PSMD10 PSMD12 PSMD2 PSMD3 PSMD4 PSMD7 PSMD8 PSMF1 PSRC1 RAD54L RASSF5 RIF1 RMI2 RPL23 RRS1 SGO1 SKA3 SNRNP200 SPAG5 STAG2 SWI5 TBC1D7 TPX2 TUBA1C TUBB3 TUBD1 ULBP1 WT1 ZNF385A

Column: mmc8.xlsx-Supplementary_Table_7-Unnamed_70
Genes (91): BRIP1 CCND1 CCSAP CCT5 CD80 CDC45 CDC7 CDK1 CENPE CENPF CENPH CENPW CEP43 CEP76 CETN2 CHAF1B CRY1 DGKQ DHCR7 DSCC1 EME2 ESPL1 FAXDC2 FBXO5 FBXW7 GINS4 GPX1 GTF2E1 HELLS HMOX1 HSD17B8 HTN1 ICAM1 IFT25 KATNAL1 KIF2A KMT2D LPAR1 MAD2L1 MAP6D1 MAPK3 MAPRE1 MCM8 MLH3 MND1 MT3 MTFR2 NDC80 NEK2 NUP133 PARP2 PARPBP PHF13 PIK3R4 PPIL6 PSMB5 PSMB7 PSMC4 PSMD10 PSMD13 PSMD3 PSMD4 PSMD5 PSMD8 PSMF1 PSRC1 PURA RACGAP1 RAD51 RB1 RC3H2 RFC2 RMI1 RNF168 RNF8 RPA2 SGO1 SMC1A SRC STRBP THRB TOP2A TRIM8 TUBA1C TUBAL3 TUBGCP6 USP3 WRAP53 ZMIZ1 ZNF276 ZW10

Column: mmc8.xlsx-Supplementary_Table_7-Unnamed_71
Genes (92): ANP32E ANXA11 ARHGAP27 ATAD5 ATG7 AURKB BIRC5 BLM BLZF1 BTG2 CCNA2 CD46 CDC20 CDC45 CDC6 CENPA CENPH CEP57 CHEK2 CHMP1B CLU CSNK2A1 CTSZ DCTN1 DECR2 DHCR7 DHX16 DNMT3A DSN1 EXOSC3 FPGS GEN1 GNAI1 HNRNPU HP1BP3 ICAM1 KATNA1 KIF2A LYN LZTS2 MAP4 MAPK3 MAPRE1 MCM2 MMS22L MRNIP MTHFD1L NAPEPLD NCAPG2 NUP188 NUP62 ORAI1 PHF13 PIK3CA PPAT PRKCD PRMT5 PRPF19 PSMB7 PSMB9 PSMC2 PSMD10 PSMD11 PSMD5 PSRC1 RAD21 RFC5 RNF8 SCLT1 SET SKA2 SLITRK5 SMC2 SPAG5 SPANXB1 SPDL1 SPICE1 SRC SRGAP2 SYCE2 SYT9 TACC3 TCP1 TESMIN TRIAP1 TUBA1B TUBAL3 TUBB3 TUBG2 TUBGCP3 TUBGCP6 UBE2I

Column: mmc8.xlsx-Supplementary_Table_7-Unnamed_72
Genes (86): ADRA2C APOBEC3B ARF4 AURKB BAZ1B BCAT1 BICD2 BRCA2 C1QB CCNB1 CCNE1 CD86 CEACAM1 CETN2 CHMP2A CIB1 CKAP5 CLSPN DNAH14 DSCC1 DYNC1LI1 FIGN FOXH1 GBA1 GEN1 GFI1 GNB1 GTSE1 HAUS1 HINFP HSPA5 KATNA1 KCNA5 KIF2A KNL1 LRPPRC MAD2L1 MAGEF1 MAP7D3 MAPK3 MCM8 MYH10 MZT1 NDC1 NDC80 NOC2L NUP133 ODF2 PLIN2 PLK1 POLD1 POLD3 PPIL4 PRDX1 PSMA2 PSMB9 PSMC1 PSMC3 PSMD1 PSMD11 PSMD4 PSMD7 PSRC1 PTGES2 RAD51AP1 RANBP1 RBBP7 RBL1 SGPL1 SKA1 SMC3 SOX17 SPDL1 STMN1 SWSAP1 TERT TNNC1 TONSL TOP2A TPX2 TRIP13 TUBA1B TUBAL3 TUBG1 YWHAH ZBTB1

Column: mmc8.xlsx-Supplementary_Table_7-Unnamed_73
Genes (84): ARPC3 AUNIP BRCA1 C5AR1 CCNA1 CDC6 CDC7 CENPE CEP76 CHMP5 CKS2 CNTLN DAGLB DCLRE1B DDX39A DHX36 DPP4 ESPL1 GEN1 GNB3 GOT2 GPER1 GPSM2 HAUS1 HAUS5 HIBCH HSF1 IL18R1 IP6K2 KATNAL1 KIF2A MAP7D3 MAPK3 MAST2 MCM8 MRNIP MTHFD1L NCAPD3 NDFIP1 NRCAM NUDT1 NUP85 NUSAP1 ODF2 PIGU PLK1 PRC1 PRKDC PSMC1 PSMC2 PSMC4 PSMD11 PSMD12 PSMD2 PSMD5 PSMD8 PSRC1 PTPN6 RACGAP1 RAD51 RFWD3 SCAI SMC1A SMC1B SMC4 SMC5 SOX12 SPAG1 SPDL1 TDP1 TENT4A TEP1 TEX15 TICRR TNNI2 TPX2 TRAF2 TUBA1C TUBB3 TUBD1 YPEL5 YY1AP1 ZW10 ZWINT

Column: mmc8.xlsx-Supplementary_Table_7-Unnamed_74
Genes (88): ALOX5 BAG6 BICD2 BRCA1 CBR4 CBX1 CCNA1 CCNE2 CDC20 CDC25B CDC45 CDC7 CDK1 CDKN1A CENPE CENPF CHEK2 CHMP1B CHMP4A CHMP6 COPS7B CPSF1 CSNK2A1 DCTN1 DDX1 DTNBP1 ECPAS FIGN FOXD1 GPIHBP1 GPSM2 HAUS2 HAUS5 HDAC2 HNRNPU HSD17B2 IFT56 IYD JMJD6 KIF1B KIF2A LRWD1 LYN MAD1L1 MCM3 MYB NEK2 NPHP3 ODF2 P2RX7 PAM PDCD1LG2 PIN1 PLA2G10 PLA2G6 POLD2 PPP1CB PSMC3 PSMD1 PSMD10 PSMD12 PSMD3 PSMD8 PSMF1 PTEN RANBP1 RNF8 RPS27L RSAD2 SKA1 SKA3 SKP2 SMC1A SPAG5 SUMO1 SWI5 TBCK TEX15 TNFRSF14 TP53 TPX2 TTK TUBA1C TUBG2 TUBGCP6 WT1 ZW10 ZWINT

Column: mmc8.xlsx-Supplementary_Table_7-Unnamed_75
Genes (88): ACTR5 ARPC1A ATP1A1 AUNIP AURKA BCAS2 BLM BRCA1 BRCC3 BRIP1 CCNG2 CDC20 CDC45 CENPE CHAF1B CNTLN CTSH CX3CR1 DHRS3 DR1 DSN1 DUOXA2 DUSP1 EME1 FIGN GAMT GCDH GEN1 GPX1 HAUS2 HNMT HNRNPU LIN9 LOXL3 LYN MAD2L1 MAP4 MAPK3 MBOAT2 MCM2 MCM5 MIS18A MPG MZT1 NCAPD3 NEFM NINL NUF2 OGG1 PLA2G6 POLE POLQ PRMT5 PSMA7 PSMC2 PSMC4 PSMD10 PSMD13 PSMD2 PSMD7 PSRC1 PTPN6 RCC1 RPA2 RRS1 SET SGSM3 SH3KBP1 SKA1 SKP2 SMC2 SMC3 SNW1 SPAG5 SPICE1 STARD9 STRBP TENT4A TOP2A TPGS2 TUBA1A TUBB3 TUBG1 TUBG2 UBE2C XRCC2 YES1 ZNF276

Column: mmc8.xlsx-Supplementary_Table_7-Unnamed_76
Genes (83): ANAPC16 ARL13B AURKB CBR1 CCDC181 CCND1 CCNI2 CCT6A CD1C CDC45 CDC7 CDKN2A CDKN2C CENPF CENPP CEP57 CHEK2 CIT DCTN1 DUOX2 E2F1 ERCC4 FBH1 FBXW7 FIGN FRY GDI2 GINS1 GNB3 GPR37 GPSM2 HAUS8 HPGD HPRT1 KATNAL1 LIN52 LRPPRC MAD2L1 MAP7D3 MCM2 NSD2 NSUN2 ORC5 PAGR1 PIP5KL1 PLK1 POLD3 POLQ POLR1G PRDX6 PSMB1 PSMC3 PSMD1 PSMD11 PSMD3 PSMD4 PSMD8 PSMF1 RAB14 RBL1 RCC1 SALL1 SKA1 SKA2 SMC3 SMC5 SPANXB1 TARDBP TGFBR3 TRERF1 TRIP13 TTK TUBA1A TUBAL3 TUBB3 UBE2I UCHL5 ULBP1 YEATS4 YTHDC2 YWHAQ ZC3H11A ZWILCH

Column: mmc8.xlsx-Supplementary_Table_7-Unnamed_77
Genes (84): ACAD9 ACOX1 AMD1 ARL6 AURKB BRCA1 BRCA2 BRCC3 CACNB2 CCNA1 CCNB2 CCND1 CCNT2 CCSAP CD1E CD200R1L CDC20 CDC26 CDC45 CDC6 CDC7 CDKN2C CGB7 CHAF1A CHMP1B CNOT9 DCTN1 EME2 ERCC4 ESCO2 GCNT4 GNG5 GPSM2 HAUS8 HDAC2 HSF1 HSPA5 KAT14 KATNAL1 KDM1B KNL1 MAD2L2 MAPRE1 MIS18A MSTO1 MTBP MYRIP NAA50 NDC80 NOC2L NOP53 NTMT1 NUF2 ODF2 OPA1 P3H4 PPM1L PRDX1 PRIM2 PRPF19 PSMC3IP PSMC4 PSMD10 PSMD11 PSMD12 PSMD2 PSMD4 PSMD5 PTTG1 RC3H2 RMI1 RMI2 RNF8 RTF2 SHH SKA2 SLC11A1 SMC1A SMC5 TACC3 TDP1 TET2 TUBAL3 UBE2I

Column: mmc8.xlsx-Supplementary_Table_7-Unnamed_78
Genes (83): ACADSB ACIN1 ADM2 ANAPC16 AURKB B4GALNT1 BAZ1B BLM BMP5 BORA BRCA1 BTG2 CCNB2 CDC6 CDK2 CEP57 CRIPT CSNK2A1 DCLRE1B DHX36 DNA2 DONSON DUOX1 DYNC1LI1 EIF2AK2 EXOSC3 FBXW7 FFAR2 GIPR GPSM2 IFT52 IL33 KIF20B KLHDC3 KNL1 MAD2L1 MAPRE1 MBOAT1 MDM2 ME1 MSTO1 NCAPD2 NCAPH NDC80 NEK2 NOP53 ORC6 PARP1 PCID2 PLK1 POLN PPP1CB PRC1 PSMB2 PSMD1 PSMD12 PSMD3 PSMD5 PSMF1 PSRC1 PTK6 RMI1 RMI2 RNF8 SGO1 SKP2 SLC1A4 SPAG6 SPDL1 SPHK1 SPICE1 SSTR2 TACC3 TENT4A TET1 TNFRSF11A TPK1 TUBA1B TUBGCP6 YBX1 YTHDC2 ZP3 ZWINT

Column: mmc8.xlsx-Supplementary_Table_7-Unnamed_79
Genes (85): ABAT AKR1B10 ANAPC4 ANGPT2 ATAD5 ATF5 AURKA BRCC3 C1QC CAMSAP1 CCNB1 CCNE2 CDC25B CDC26 CDC6 CDKN2A CDKN2B CENPE CENPW CEP76 CHEK2 CHMP5 CKAP2 DHX9 DOCK5 DYNC1LI1 EP300 GPSM2 GUCA1A HMMR HNRNPU IFT52 INPP5D KCNA5 KDM1B KIF13B KIF2A LRWD1 MAD1L1 MCM2 MCM7 MDM2 MR1 MT-ND6 NAA40 NCAPH2 NDC80 NUSAP1 OPA1 PHF13 PLA2G4A PLAA PLK1 PLXNB1 POLD2 POLD3 PRMT5 PSMB5 PSMD11 PSMD13 PSMD2 PSMD7 PTK6 RAD1 RMI2 RPA2 RPS19 SERP1 SMC3 SMC6 SQLE SRD5A1 SSC4D STIL TCP1 TEK TONSL TUBA1A TUBB3 TUBG2 WRAP53 WRNIP1 ZNF276 ZW10 ZWINT

Column: mmc8.xlsx-Supplementary_Table_7-Unnamed_80
Genes (82): ARPC3 ATAD5 AURKA BIRC5 BLM BORA BRCA2 CALM2 CCNA1 CCNC CCNE1 CCNE2 CCT6A CD8A CDC20 CDK2 CEACAM1 CEP76 CKAP2 CPSF7 CRIPT DGKA DYNLT2B E2F1 ESCO2 GEN1 GPIHBP1 GPR37 GTF2H4 GTSE1 HMMR IFT25 IL22RA1 IVD KDM4B KIF18A KIF20B LLGL1 MAD1L1 MAP4 MAPK3 MCM2 MLH3 MPG MRNIP MZT1 NCAPD3 NOP53 NUSAP1 ODF2 OPRK1 PCLO PIK3R2 PLA2G4A PPP1CB PRC1 PSMB7 PSMD13 PSMD3 PSMD4 PSMD7 PSMD8 PTTG1 RANBP1 RB1 RDH14 RIF1 RPA2 SH2B1 SIRT7 SLIT3 SMC6 SPAG5 SPDL1 TACC3 TPX2 TRIP13 TSPO TUBAL3 TUBB3 ZW10 ZWINT

Column: mmc8.xlsx-Supplementary_Table_7-Unnamed_81
Genes (84): ANAPC4 AURKB BCAT1 BLM BMP5 BRCA1 BTN2A2 CASQ1 CCDC69 CCNB1 CCNP CDC20 CDC25B CDK2 CDK8 CDKN2A CENPE CENPW CEP76 CHAF1B CIT CNOT9 DCDC1 DCTN1 DHX36 DONSON DRD1 EXOSC10 FAM13B FANCB FIGN FIGNL1 GINS3 GLUD1 GNAI3 HSD17B8 IFT81 KDM2B KIF2A MBD6 MMS22L MTMR12 MYBL1 NCAPD2 NEK2 NOD2 NUF2 NUP62 NUSAP1 NXT1 OXTR PDE1C PDE4DIP POLA1 POLA2 POLE3 POLQ PSMB9 PSMD12 PSMD5 PSMD8 PTGES2 RAD51AP1 RB1 RNF168 RPA2 RRS1 SLC27A1 SPRY1 SRC SRPRB SYCE2 TAF4B TH TNFRSF14 TPX2 TRPM4 TTK TTLL11 TUBAL3 TUBB3 TUBG2 WRNIP1 XPC

Column: mmc8.xlsx-Supplementary_Table_7-Unnamed_82
Genes (78): ANAPC2 ARPC1A ARRB2 AURKB BAG6 BIRC5 BLM CALR CCNI2 CDC6 CDC7 CENPE CPSF3 DCLRE1B DEPDC7 DGKH DHX9 DNMT3B DSN1 ESCO2 FANCI FIGN GDPD2 GNB4 GPER1 GPSM2 HELLS HSF1 HSPA1A IL18R1 IL27RA INSR KIF2A KIF2C MAD2L2 MAP4 MSH2 NAA50 NAV2 NCAPD3 NDC1 NEK2 NUF2 ODF2 ORC1 PLA2G10 PLK1 POLD1 PRIM1 PRKCD PSMC1 PSMD10 PSMD13 PSMD4 PSRC1 PTEN RB1 RFC1 RFC4 RPS27L RRM2 SKA1 SMC5 SRD5A1 STARD3NL STARD9 SWI5 TAF12 TBCCD1 TEK TOP2A TP53 TTK TUBAL3 TUBG2 VCP ZWILCH ZWINT

Column: mmc8.xlsx-Supplementary_Table_7-Unnamed_83
Genes (79): BIRC5 CBR1 CCDC181 CCL3 CCNA1 CCNA2 CCNB2 CCNE1 CCNP CDC45 CDCA8 CDK1 CDKN2C CENPH CEP43 CEP57L1 CEP76 CEP85 CFL1 CHMP4A CNOT6L DHRS2 EME1 ENOX2 FANCM FBH1 FBXW7 FFAR2 GAREM1 GNAI1 GNG4 HNRNPD HPRT1 HSPA8 KATNAL1 KIF18A KIF20B KIF2A KLHL22 LIN9 LYN MAP6D1 MME NCAPD3 NCAPH NDC80 NEK6 ODF2 P3H4 PCNA PIF1 PIWIL2 PLA2G6 POLE POLE3 PSMD13 PSMD5 PSMD7 PSMF1 PURA PYGO2 RAD1 RFC4 SGO1 SGPL1 SPC24 SPICE1 SRC STX1B TACC3 TG TLR4 TNKS2 TOP2A TP53 TPGS2 TUBA1A TUBAL3 UBE2C

Column: mmc8.xlsx-Supplementary_Table_7-Unnamed_84
Genes (75): ACTR5 AURKA BCAS2 BIRC5 BUB1B CCDC71L CCL7 CCNB2 CCRL2 CDC6 CENPE CIT CNOT10 DBF4B DCLRE1B DCTN1 DHFR DONSON EME2 GBA1 GNAI3 GNG10 GTF2H1 HAUS1 HNRNPD HYLS1 KIF18A KIF2A KLHL22 LIN52 LZTS2 MAD2L2 MAPRE1 MCM7 MDM2 MGMT MRNIP MTHFD1 MYB NCAPD2 NDC1 NR2F2 NSUN2 ORC6 P2RX7 PHF13 PLAA PLK1 POLD2 POLN PRDM9 PRMT5 PSMC2 PSMD11 PSMD7 PSMF1 PYGO2 RAD51 RNASEL SKP1 SLC25A6 SMC1A SMC3 SMC5 SPAG5 SPDL1 SRC TDRKH TENT4A TPX2 TTK TTLL3 TUBG2 TUBGCP6 ZW10

Column: mmc8.xlsx-Supplementary_Table_7-Unnamed_85
Genes (72): ACER2 ANXA5 ARID2 AURKB BLOC1S1 BRCA1 BUB1B CALR CCDC181 CCNB2 CDC20 CDC26 CDC7 CDKN2B CENPP CLSPN CNOT10 CYGB DCTN1 DEPDC1B DNA2 DNM1 DNMT3A DONSON DSCC1 DUSP1 E2F1 EXO1 FANCM FBXO5 GAMT GAPT GPX1 GTSE1 HAUS5 HDAC10 ITGB1BP1 KIF15 LOXL3 LRPPRC MCM10 MCM2 MCM7 METAP1 MZT1 NABP2 NEK2 NUP205 P2RX7 PDCD5 PPP1CB PRC1 PRKDC PSMC3 PSMD8 PTEN RANBP1 RBL1 RFC1 RMI2 RPS19 SIRT7 SKA3 SMC1A SPDL1 SSTR5 TTK TUBGCP6 UBE2I XPC ZMPSTE24 ZWILCH

Column: mmc8.xlsx-Supplementary_Table_7-Unnamed_86
Genes (73): ABHD3 ANAPC16 ANAPC4 ATP1A1 ATP1A2 AURKB BLM BRCA1 CCL11 CCNA1 CCNB1 CCNE2 CD1C CDC45 CDK1 CENPE CENPP CEP120 DCLRE1B DCTN1 DGAT1 DNA2 DNMT1 DPYSL5 FANCI HAUS2 HNRNPR HNRNPU KIF2A LILRA6 MAD2L1 MAD2L2 MAPK1 MAPRE1 MEN1 NLGN1 NOD2 NUF2 NUSAP1 OPRK1 POLA1 PRIM2 PRKCD PRKDC PSMC4 PSMD10 PSMD11 PSMD12 PSMF1 PTEN PTTG1 PVR RANBP1 RNF8 RPA2 SGPL1 SKA2 SKP2 SMC1B SMC3 SOX8 SPINK1 SRC STOML2 TACC3 TENT4A TEX15 TPX2 TRIB3 TTK TUBGCP6 WRAP53 YBX1

Column: mmc8.xlsx-Supplementary_Table_7-Unnamed_87
Genes (71): ALMS1 ANAPC4 ARHGAP21 ATAD5 AURKA AURKB BLM BLZF1 BUB1B CCNB1 CCNE1 CCNI2 CDK1 CDK2 CEACAM1 CENPE CEP76 CHEK2 EIF2S2 EP300 FAM161A GINS4 GPR37 GPSM2 HAUS1 HNRNPK HSPA1A IL11 KIF20B KNSTRN LIN9 LSM5 MCM3 MSH2 MZT1 NIPBL NLRC5 ODF2 ORC6 OVGP1 PIN1 PIWIL1 POLA1 POLE PRMT5 PSMC2 PSMD10 PSMD11 RAD51 RB1 RBL1 RDH13 RFC1 RFC3 RMI2 RNF8 RPA2 SERPINB9 SLIT2 SMC6 SPOUT1 STMN1 SYCE2 TENT4A TICRR TP53 TPX2 TTLL4 TTLL7 TUBG2 TUBGCP3

Column: mmc8.xlsx-Supplementary_Table_7-Unnamed_88
Genes (72): ALMS1 ARPC3 ATG5 AURKA BIRC5 BLM BRCA1 CAMSAP1 CBS CCNA1 CCNA2 CCNF CCT7 CD1E CDC25B CDK1 CENPE CHMP1B CNOT6L CSTF3 DPAGT1 E2F1 FBXW7 GPAA1 GPSM2 HAUS5 HAUS8 HNRNPU HUS1 IMPA2 ITPR3 KIF20B KIF2C KNSTRN LYST MAD2L2 MAP7D3 MCM5 MCM7 MCM8 MEF2C MND1 MRNIP NDC80 NME7 NUP62 ODF2 ORC1 OXCT1 PADI4 PAK3 PIWIL1 PLK1 PLK3 POLD1 PSMD11 PSMD13 PTK2B RAD51 RBL1 RMI2 RNF8 RPA2 SGO1 SMC1A SPC25 SPICE1 TTK TUBA1B TUBG2 UBE2C ZNF655

Column: mmc8.xlsx-Supplementary_Table_7-Unnamed_89
Genes (65): ANAPC16 APIP ARHGAP23 ARPC1A AURKB BICD2 BIRC7 BLM BRCC3 CCNB1 CCNG2 CCSAP CCT4 CDC6 CDC7 CDCA8 CDK9 CHEK2 CLCN2 CLSPN CNOT10 COCH DDB2 DHRS3 DNA2 DONSON ELOVL4 EP300 ERCC4 FCHO2 FIGN GINS1 HNRNPK HSPA1A KAT14 KCNA5 LSM3 MRNIP MSH2 MX1 NCAPD2 NCAPD3 NCAPH NEK6 NUP155 NUSAP1 ORC5 PARP3 PLK1 PRIM2 PSMC3 PSMD1 PSMD12 PSRC1 PTTG1 RAD51AP1 RANBP1 RPL23 RRS1 SLAMF8 TBCK TPX2 TUBB2B TUBGCP3 WRAP73

Column: mmc8.xlsx-Supplementary_Table_7-Unnamed_90
Genes (70): BIRC5 BTG2 BUB1B CCNB1 CCNB2 CCNE1 CCNI2 CCNP CCT2 CDC20 CDC25B CDC6 CDK2 CEP76 CHEK2 CHMP4A CLSPN CLTCL1 COPG1 CPAP DNM1 DONSON E2F1 EEF1A2 ENHO GNAI3 GTSE1 HAUS2 IFI6 INPP1 INSR KATNAL1 KIF11 LIN52 LSM2 MALT1 MAPRE1 MCM3 MMS22L MT3 MTOR NCAPG ORC1 ORC6 PCID2 PFN2 PIWIL2 POLE PRC1 PSMC4 PSMD13 PSMD2 RAD51 RB1 RBBP7 RFC3 RMI1 RPA2 SCPEP1 SLBP SLC16A1 SLC52A1 SPHK1 SSTR2 SWI5 TMEM63A TTK USP28 ZP3 ZWILCH

Column: mmc8.xlsx-Supplementary_Table_7-Unnamed_91
Genes (71): AACS BIRC5 BLM BRCA1 BRCC3 C1QC CBX1 CCNA1 CCNB1 CCNB2 CCND1 CCNE2 CCNI2 CCT5 CDC25B CDC26 CDC45 CDCA8 CDK1 CDK2 CENPH CEP120 CEP57 CHEK2 CKAP2 CNOT6L DCTN1 DKC1 E2F1 EIF4A3 EME1 EOMES EXO5 FBXO5 GEN1 GPATCH11 GPER1 GTSE1 HSF1 ILDR2 INPP5A KIF2A MAP4K4 MCM2 MCM5 MCM7 NEK2 NUP62 PAQR7 PLPP4 PPP1CB PSMD13 PTTG1 RB1 REN RFK RPA2 SLAMF8 SLF1 SMC3 SPC25 SPDL1 SRC STMN1 SUPT16H TTC19 TUBGCP6 WASF1 WASHC5 ZBTB7A ZW10

Column: mmc8.xlsx-Supplementary_Table_7-Unnamed_92
Genes (69): ARRB2 AURKB BRCC3 BRIP1 BUB1B C1QA CCNB1 CCNE2 CCNI2 CCNP CDC25B CDC45 CDC7 CDK1 CDKN2A CECR2 CENPU CHMP2A CNOT10 DCDC1 DNA2 E2F1 EME2 FGF13 HACD2 HAUS8 HDAC5 HPGD HPRT1 ICAM1 ID2 INPP5D KIF18A KNL1 LYN MAP4 MCM10 MIS18A MRNIP MZT1 NUP62 PCID2 POC1A POLD3 POLI PRIM2 PRKCD PSMD13 PSMD3 PSMF1 RNF138 RRM1 SF3B6 SLC45A3 SMC3 SPAG1 SPIN1 SRPRB STMN1 TEK TFDP1 TP53 TRPM4 TUBG2 USP1 WDR62 WFDC12 WHAMM WIPF3

Column: mmc8.xlsx-Supplementary_Table_7-Unnamed_93
Genes (66): ALYREF ARHGEF39 ASF1B AURKA AURKB BICD2 BRCA1 BRCC3 BRIP1 CBX3 CCNA1 CCNB2 CCNE2 CCNG2 CCT6A CDC20 CDK1 CENPE CEP19 CEP57 CUL1 DGKQ DHX9 DNMT3A DONSON DVL2 GEN1 GPSM2 GPX1 HAAO HELLS HIRA HSF1 IL27RA IP6K2 KNL1 KNSTRN MAP6D1 MAPK3 MEN1 MYB NAT10 NCAPD2 NUF2 NUP62 NUSAP1 ORC5 ORC6 PARP3 PIN1 PLK3 PRIM1 PRSS3 PSMF1 RMI1 RNF40 RPL23 RPS27L SEC13 SH2B1 TCP1 TP53 TUBGCP3 XRCC2 ZW10 ZWILCH

Column: mmc8.xlsx-Supplementary_Table_7-Unnamed_94
Genes (70): ACTR5 ADAM17 ANAPC4 AQP1 ARID2 ATP1A2 AURKA AURKB BEND3 BIRC5 BRIP1 CCNF CCNP CCT3 CDC45 CLSPN CNTLN DCAF13 DDX27 DNMT1 E2F5 EME2 EP300 EPHA8 ERCC4 ESPL1 FMNL2 GTF2H4 HIRA HNRNPM HSF2 IL27RA KLHDC3 MAPRE1 MCM2 MCM7 MRNIP MYBL1 NCAPG NCAPH2 NKX6-1 NUF2 NUP62 ORC1 PLCG1 PLEKHG2 PLK1 POLD2 PPP1CB PSMD4 PSRC1 PTTG1 RB1 RPL23 RPS27L SCD5 SMC5 SPC25 SPICE1 SRPRB TERT TFDP1 TONSL TRIM71 TUBA1B TUBGCP3 TUBGCP6 VAPB WRAP73 WRNIP1

Column: mmc8.xlsx-Supplementary_Table_7-Unnamed_95
Genes (68): ACOX1 ANP32E ASPM AURKB C5 CALR CBR1 CCNA2 CCNB1 CCNB2 CCNE2 CCNG2 CCNP CCT4 CD47 CDC20 CDC6 CENPH CENPU CHEK2 CLSPN DHCR7 DIAPH3 DONSON DRD1 ESCO2 FADS1 FBXL18 FBXO5 FIGN GEN1 HAUS1 HNRNPC HSF1 HUS1 KIF18A KIF20B LPA LRWD1 MIS18A MLH3 NDC80 NELFE NIPBL NNAT NOP53 NUSAP1 ORC1 PLCG2 PRKDC PSMD5 PTTG1 RACGAP1 RAD1 RB1 RMI1 SGO1 SMC5 SPICE1 TACC3 TFDP1 TLR4 TMEM214 TPX2 TTC19 TUBB4B VAPA ZWINT

Column: mmc8.xlsx-Supplementary_Table_7-Unnamed_96
Genes (66): ADAR ARHGAP28 ATF5 BRCA1 BUB1B CCNA1 CCNB1 CCNE2 CCNT2 CCT5 CDC6 CDCA8 CDK16 CDKN2C CEP57 CEP76 CEP85 CHMP1B CIT CLSPN CPAP CUBN CUL1 DEGS1 DNA2 DNMT3A DONSON DTL ENOPH1 ESCO2 F2 FANCM GIPC1 GLE1 HAUS5 HIRA IL33 ISY1 KIF20B KLHL22 MAD1L1 MCM2 MZT1 NCAPD2 NEK2 NIPBL ODF2 P3H4 PAK3 PIK3CA POLD3 POLQ PRKDC PSMA1 RAD51 RBBP7 RNF114 RRM2 SET SPAG5 SPRY1 STMN3 SUV39H2 TFAP4 ZWILCH ZWINT

Column: mmc8.xlsx-Supplementary_Table_7-Unnamed_97
Genes (64): ANAPC2 BIRC5 BRCA1 BTG2 BUB1B CCNA1 CCNB1 CCNE2 CD80 CDC20 CDC25B CDC26 CDC45 CDK1 CENPU CSNK2A1 DLC1 DSCC1 E2F5 EMD EME1 FADS2 FAP FIGNL1 GINS4 HAUS2 HBB HDAC2 HMMR HUS1 KLHL22 LPIN3 NAPEPLD NCAPH2 NIPBL NOP53 NUSAP1 PGM3 PHF20 POLA1 POLD3 PRKACA PRPF19 PTEN PURA RAB8B RB1 SF3B4 SGO1 SLC25A19 SPC24 SPDL1 SPOUT1 TACC2 TCP1 TET1 TRIAP1 TUBG1 TUBG2 UCHL5 VAMP7 WASF1 ZNF385A ZW10

Column: mmc8.xlsx-Supplementary_Table_7-Unnamed_98
Genes (67): ADAM17 AURKB BICD2 BLM BTN2A2 CCNB2 CCNE1 CCT5 CCT7 CDK1 CDK2 CDKN2C CENPP CHMP4A CLSPN CWC27 DNM1 ESPL1 FBH1 FIGNL1 GFI1 GINS1 GINS4 GPER1 HAUS8 HID1 HMOX1 ICAM1 INSR JAGN1 KLC3 KMT2D LIAS NCAPG NDC1 ORC1 PGR POC1A POLD2 POLD3 PPP1CB PRC1 PRIM1 PRPF19 PSMB4 PSMD7 PTK2B PUM3 RAD18 RB1 RBBP7 RFC2 RPS27L SKP1 SMC6 SPC25 SPG11 SPICE1 SRC TACC3 TDRKH TLR4 TM7SF3 TMEM63A TPX2 TSN TUBG2

Column: mmc8.xlsx-Supplementary_Table_7-Unnamed_99
Genes (64): ARHGAP39 ATAD5 AURKB BBS4 BCAS2 BRCA1 CCNA2 CCNB1 CCNG2 CCT4 CD86 CDK1 CEP104 CEP57 CEP76 CETN2 CHEK2 CNTLN DEK DHDDS DHX36 EME2 FAM3B FANCM FBXO5 FGFR3 GAB2 GPATCH11 HAT1 HDAC2 HOGA1 HUS1 KCNA5 LEMD3 MAD1L1 MAD2L2 MT3 MYL12B NEK2 NMU OGG1 PLK1 POLD2 PPM1E PSMA1 PSMD8 RFC1 RFC2 RFC3 RFC5 SERP1 SHMT1 SKA1 SPAG5 STMN1 TACC3 TERT TRIAP1 TTK TUBB TUBGCP3 YTHDC2 ZMYND10 ZW10

Column: mmc8.xlsx-Supplementary_Table_7-Unnamed_100
Genes (64): ACOT7 BRCA1 BRIP1 CCNA1 CCNB2 CCNE1 CCNE2 CCT2 CDC20 CDC45 CDC6 CDCA8 CDK1 CENPU CEP19 CEP76 CIB1 CIP2A CNTRL CXCL9 DNM1 DSCC1 DYNLRB1 ECPAS EMD EXO1 FBXO5 GIPC1 GNB3 KATNAL1 KIF18A KLC3 LIMCH1 LRPPRC MAD2L2 MCM10 MCM8 MOGAT2 NCAPD3 NCAPH2 NDC80 NDFIP1 NUSAP1 PCNA PRIM1 RAB21 RACGAP1 RAD51 RB1 RBM17 RHOBTB2 SKA1 SNRNP35 SRC SUMO3 TICRR TRPM4 TUBA1A TUBB3 TUBGCP3 WASF1 WRAP53 ZNF655 ZW10

Column: mmc8.xlsx-Supplementary_Table_7-Unnamed_101
Genes (62): ADRA2C ANAPC4 BCAS2 BRCA1 BRCC3 CBR4 CBX3 CCNG2 CCT5 CCT7 CDC20 CDC25B CDK2 CDKN2C CENPE CHEK2 CNTRL DPM1 E2F1 EML2 ESPL1 FBXO5 FGR GTSE1 HSF1 IFITM3 KIF2C LIN9 MCM7 MRNIP MTOR NOP53 NSUN2 NUSAP1 PCYT1B POLA1 PRIM1 PSMB4 PSMD10 RACGAP1 RAPGEF6 RB1 RELA RFC5 RPA2 RSAD2 SEC13 SETDB2 SKA3 SMC5 SPC24 SPDL1 SRRM2 SSRP1 STMN1 TACC3 TUBA1A TUBG1 TUBGCP3 TUBGCP6 UBE2Q1 ZW10

Column: mmc8.xlsx-Supplementary_Table_7-Unnamed_102
Genes (62): AURKB BICD2 BLM BRCA1 BRIP1 CCNA2 CCNE2 CCNT2 CCT4 CCT6A CDCA8 CDK2 CDKN2C CENPH CENPP CENPU CHEK2 CHMP1B CLSPN DOLK DPM2 E2F1 ECI2 ENY2 FBXO5 GINS2 HNRNPK IFT81 INO80D IQGAP3 KIF11 LLGL1 MAD2L1 MAD2L2 MDM2 MSH2 MX1 MYBL2 MZT1 NCAPG NDC80 NOP53 PLA2G6 POLD2 PPP1CB PRKDC RAB11A RFC2 RFC5 SKA1 SKA2 SMC3 SPICE1 SYCE2 TAP1 TFDP1 TIRAP TPX2 TUBAL3 TUBG1 YWHAQ ZW10

Column: mmc8.xlsx-Supplementary_Table_7-Unnamed_103
Genes (59): ACP5 ACSM6 AURKB BRCA2 CCNB2 CCT2 CDK2 CENPE CENPP CENPU CENPX CETN2 CHMP4A DNMT3A DSCC1 ESPL1 FAM110C GPER1 GPKOW H3C2 HMGB3 HSD17B2 HSF1 KIF20B KIF2A LIMK1 LIN52 MAD2L1 MAP6 MAP7D3 MLH3 MMS22L MZT1 NCAPH2 NEK2 NEK6 NLGN2 NUF2 PCID2 PCLAF PCNA PLK1 POLD3 POLE RAD51AP1 RBL1 RFC5 RPA2 SHCBP1 SKA3 SNX4 SPAG5 SPDL1 SPHK1 SPRY1 TAP2 TCP1 TP53 ZNF385A

Column: mmc8.xlsx-Supplementary_Table_7-Unnamed_104
Genes (57): ALMS1 ANLN ASPM AURKA BBS4 BRCA1 BRCC3 BRIP1 CCNE2 CCT3 CCT5 CDC45 CDC6 CEP57 CETN2 CGAS CIT CNTRL DEGS2 DEK E2F1 ERCC4 HDAC2 HNRNPA2B1 IFT52 INPP5F KIF20B LAMP3 MAD1L1 MAD2L1 NCAPD3 NIPBL NUDT1 NUSAP1 PARP3 PCNA PLK4 PRIM1 PSMD11 PTPRN2 RAD51AP1 RNASEH2A RNF138 ROS1 RPA1 RPS27L SGO1 SKA2 SLC27A4 SPC24 TENT4A TIGAR TPX2 TTK TUBG2 WIPI2 ZW10

Column: mmc8.xlsx-Supplementary_Table_7-Unnamed_105
Genes (61): ADAM17 ALMS1 ANLN ARHGAP29 AURKB BRCA2 BRIP1 CCNQ CDC20 CDC25B CDC6 CDCA8 CEACAM1 CENPE CENPP CENPX CEP57 CEP76 CNOT6L CUL1 DSCC1 DTX3L EME1 EYA3 FIGN HNRNPA2B1 HNRNPC HSF1 IFT52 KIF2C KLHL22 MALT1 MCOLN1 NAT10 NT5M ODF2 PARP3 PCID2 PHGDH PLCH2 POLD2 PPP1CB PRIM1 PRIM2 RAF1 RB1 RPA3 SACM1L SEC13 SGO1 SHTN1 SKA1 SKA3 STMN1 SWI5 TTK TUBG1 VBP1 WRAP73 ZMYND10 ZWILCH

Column: mmc8.xlsx-Supplementary_Table_7-Unnamed_106
Genes (62): ACOT8 ACTR5 APTX ARHGEF10L ARHGEF6 BIRC5 BRCA2 C1QA CCL5 CCNA1 CDK2 CETN2 CHAF1B CNOT10 CRNKL1 DVL3 EIF4EBP1 EME1 EME2 FANCE FIGNL1 GIPC1 HIRA IL33 ITPR3 KATNAL1 KIF13B KIF20B LFNG MAD1L1 MAD2L2 MDM2 MLLT11 NCAPD3 NCAPG2 NCOA6 NEK2 NOP53 ORC1 ORC6 PCNA PLK1 PLK3 POT1 PSMA1 PTK2B PTTG1 RAB11A RBBP7 RMI1 SEC13 SETDB2 SKA1 SLC27A3 STOX1 STRADA TBCK TCP1 TMEM214 TRIAP1 UBE2C ZW10

Column: mmc8.xlsx-Supplementary_Table_7-Unnamed_107
Genes (58): ATG7 AURKA AURKB BUB1B C5 CCNA1 CCT3 CDC6 CDK2 CENPH CENPX CEP57 CIT CRLF3 DKC1 EME1 EPGN ESPL1 FLT1 GINS2 GLO1 HUS1 IQCB1 IQGAP3 KCNA5 KIF2C KLHL22 KMT2D MRNIP MTOR NABP2 NDC1 NIPBL NOP53 NPHP4 NSUN2 NUDT4 NUSAP1 PCLAF PIN1 PLK1 POLD2 PSMA1 PSMB4 PSMD12 RPS27L SART1 SKA2 SKA3 SLC16A1 SMC3 SPC24 SUMO3 TP53 TUBA1A TUBB4B TUBGCP6 WDHD1

Column: mmc8.xlsx-Supplementary_Table_7-Unnamed_108
Genes (60): AACS ALYREF ARHGAP11A AURKB CCNA2 CCNG2 CDC20 CDC45 CDK2 CEP290 CEP57 CIT CLSPN CPAP CUL9 DNMT3B EED EP300 FAAP24 FPR2 GTSE1 IFITM1 IGF2 IL27RA IL33 KHDRBS1 KIF1B KNSTRN MAD2L1 NCAPH2 NIPBL NUF2 NUP205 NUSAP1 ORC6 PDE4DIP PLCD3 PPIL1 PRKDC PSMB4 PSMC3IP PSMD13 RB1 RELA RIF1 RPA2 SKA2 SMC3 SPAG5 SPRY2 SRGAP2 TEK TERT TESK1 THEM4 TMEM214 TRIM71 TUBB2B YTHDC2 ZW10

Column: mmc8.xlsx-Supplementary_Table_7-Unnamed_109
Genes (54): ATP1A1 AURKB BIRC5 CCNB1 CCNB2 CCT6A CDC20 CDC25B CDC6 CDCA8 CDT1 CENPP CEP57 CLSPN DCTN1 DHX9 DROSHA EME2 FANCM GINS2 HAGH HDAC10 HINFP INSR ISG15 KIF11 KIF2C KNL1 MAD2L1 MCM7 NINL PADI4 PIMREG PLD4 PLK4 PTBP1 RASGRP1 RB1 RBL1 RNF168 RPA2 SHTN1 SKA1 SKA3 SMC5 SNAP25 STARD9 TACC3 TICRR TRPM4 TTK TTLL5 XRN2 ZSCAN4

Column: mmc8.xlsx-Supplementary_Table_7-Unnamed_110
Genes (58): AURKB CACNA1D CCNA2 CCNB2 CD80 CDC6 CDCA8 CENPE CEP43 CIT CREM CTNNBL1 EIF4G1 EME2 GALK1 GAS2L3 GINS4 H3C2 HPRT1 KIF15 KIF20B KNL1 LRWD1 MAD1L1 MBD4 MX1 MYOM2 NCAPD2 NINL NIPBL NUSAP1 P3H4 PADI2 PCNA PDE4D PITPNB PIWIL2 PLK1 PTTG1 RAD23A RIF1 RRM2 SCAI SEC13 SGO1 SKA2 SLF1 SSTR5 TDP1 TFDP1 TIPIN TP53 TTK TUBA1A UCHL5 VBP1 YWHAQ ZW10

Column: mmc8.xlsx-Supplementary_Table_7-Unnamed_111
Genes (54): AURKB BIRC5 BMPR1B BRIP1 CBX1 CCNB1 CCNE2 CD86 CDC26 CDC6 CDCA8 CDK1 CENPX CGAS CNOT6L CUL1 DLGAP5 FAM161A FANCD2 FKBPL FOXC1 FUCA1 GTSE1 HID1 HYLS1 INSR KCNAB2 KIF20B KIF2C LDHB MAD1L1 MAD2L2 MAPK8IP3 MIIP MT3 MYOF NABP2 NCAPG NCAPH2 NOP53 PPIH PSMF1 PTTG1 RASL10B SKA1 TPX2 TRIM37 TUBB UBE2C VAMP7 VRK2 WDR70 WRAP53 ZW10

Column: mmc8.xlsx-Supplementary_Table_7-Unnamed_112
Genes (58): ACSF3 AURKA BIRC5 BRCA1 BRCA2 CD38 CDC20 CDC25B CDC6 CDK2 CENPH CEP76 CGAS CNOT10 COQ2 DEK DTD1 EXO1 FBXO5 FGF13 FUT3 GRAMD2B IFT52 ISY1 KIF11 KIF13B KIF15 KIF18A LIMK1 MAPRE1 MSH2 MT3 MYBL2 NCAPD2 NCKAP5L NSUN2 NUF2 ORC1 PCID2 PIF1 RB1 RELA RPA1 RRM2 RSAD2 SAPCD2 SEC13 SIRT7 SKA2 SKA3 SLFN11 SMC6 TBX3 TENT4A TOPBP1 TRIP13 TUBA1A USP21

Column: mmc8.xlsx-Supplementary_Table_7-Unnamed_113
Genes (54): ASPM BRCA1 CACNA1D CCNA1 CDC25B CDC26 CDK2 CENPH CGAS CHMP2A CNOT6L DTL EP300 FANCM GBP1 GINS2 HNRNPA2B1 KIF13B KIF18A KPNB1 LAMA5 LCLAT1 LDHC MAD2L1 MDM2 MGMT MIS18BP1 NDFIP1 PLOD3 PNPT1 PSAT1 RFC4 RPA2 RPA3 RPS27L RRAGD SKA1 SKA2 SLBP SMC3 SPAG5 SRPRB SSTR5 STAMBP TENT4A TP53 TSGA10IP TSPAN8 TUBA1B TUBB4B UBE2S ZNF385A ZNF655 ZSCAN4

Column: mmc8.xlsx-Supplementary_Table_7-Unnamed_114
Genes (51): ANAPC4 AURKA AURKB BUB1B CACNA1E CACYBP CALM2 CDK1 CDK2 CEP120 CLP1 CPAP DSCC1 DTX3L ETFA EXO1 GTF2B H3C2 HAUS1 HEY2 HIRA ITPKA KIF2C KNL1 MSX2 MYOF NDC1 NDFIP1 NINL PIN1 POLA1 POT1 PTPA PTTG1 RB1 RCC2 RFC2 RPA2 RSAD2 SKA1 SLF1 SPHK1 SRC TACC3 TBX3 TRERF1 TUBA1A TUBB4B TUBG2 ZW10 ZWILCH

Column: mmc8.xlsx-Supplementary_Table_7-Unnamed_115
Genes (48): CCNB1 CHEK2 CIT CLSPN CNOT10 DTX3L ESPL1 FANCD2 FANCM HAUS5 HMGB3 ICAM1 KIF20B LEMD3 LHCGR LRWD1 MAD2L1 MAD2L2 MAPK1 MMS22L MSH2 NOP53 PAF1 PAX6 PDHA1 PLA2G4F PLK1 PRPF38A PTK6 RAB11A RFC5 RPA2 RPRD1B SKA1 SKA2 SKA3 SLC8B1 TACC2 TRIAP1 TRIM15 TTK TUBA1A TUBB TUBB2B TYRO3 UPF3B WDR70 ZW10

Column: mmc8.xlsx-Supplementary_Table_7-Unnamed_116
Genes (50): AKR1B10 ANAPC4 ANXA3 B9D2 CBX1 CCDC69 CCNA2 CCNB2 CDC20 CDK1 CELF4 CHD1L CNOT6L DDB2 DIAPH1 DNAH1 DVL3 ETFDH FAM161A FBXL18 GINS3 GPR68 GTSE1 HAUS2 KIF11 KIF18A KNL1 KNTC1 MIS18BP1 NCAPH2 NEK6 NIPBL NTSR1 PIN1 PNPT1 POLE PRKACA PSMC3IP RACGAP1 RBM17 RIF1 SGO1 SKA2 SKA3 TET2 TUBA1A TUBGCP3 VMAC XRCC1 ZW10

Column: mmc8.xlsx-Supplementary_Table_7-Unnamed_117
Genes (49): ANAPC4 ARPC3 ATP1A4 AURKA CBX7 CCNB1 CD2AP CDC6 CDK2 CDKN2A CDKN2C CENPF CFAP157 CHMP1B CNOT10 DNA2 DZIP1 E2F1 EP300 FAM168A HAUS8 KIF15 KPNB1 LTBP4 MCM10 MCM8 MMS22L MTOR NCAPD3 NIPBL P2RY6 PMS2 PPP1R11 RAB11A RFC4 RNF20 RTKN SERINC5 SH2B1 SHTN1 SKA1 SKA2 SKA3 TENT4A TRIM15 TRIM37 TUBB TUBGCP6 WDHD1
